Source: Rummagene, which extracts columns of genes from supplementary tables. Genes are given as human symbols even where the study used another organism, and not in the table's order.

Genes (60): SOST, CCL20, MAFA, HSPA6, TNF, DIO3, DNAH3, SERPINE1, SNAI1, MBD3L3, PYY, NGFR, KRT17, IL32, NEFH, FRG2B, SLC34A2, SFN, MBD3L2, NTS, GNRH1, SPANXN5, RELB, RFPL4B, CXCL8, XIRP1, TNFRSF9, CRISPLD2, RFPL4A, GDF15, TPRX1, NECTIN4, ALPG, MBD3L5, SLC2A14, SUSD2, SMIM24, ZNF280A, RND1, RFPL2, MBD3L4, CLDN4, ETV7, PPL, ALPP, NR1H4, S100A2, TRIM43, FRG2C, IL16, FOSB, RRAD, FRG2, RFPL1, PRM2, DHRS2, MBD3L2B, GAST, CELF3, VGF
Column: 41388_2021_1983_MOESM2_ESM.xlsx-Sheet1-ID
Caption: MACE-Seq MLL-AF6

Genes (62): RELB, GNRH1, NEFH, ZNF280A, PRM2, SFN, SLC34A2, SLC2A14, SNAI1, GDF15, SERPINE1, TRIM43, CLDN4, PYY, MBD3L5, CELF3, TPRX1, SPANXN5, TNFRSF9, CCL20, ALPP, MBD3L3, RND1, IL16, SUSD2, NECTIN4, RFPL1, ELF3, DIO3, RFPL4A, IL32, MBD3L2, FRG2C, FOSB, SOST, DHRS2, XIRP1, FRG2, NR1H4, CRISPLD2, DNAH3, VGF, TNF, ALPG, HSPA6, GAST, MAFA, RFPL2, MBD3L4, S100A2, PPL, PLXNB3, CXCL8, ETV7, NGFR, SMIM24, RFPL4B, MBD3L2B, KRT17, NTS, RRAD, FRG2B
Column: 41388_2021_1983_MOESM2_ESM.xlsx-Sheet1-gene_symbol
Caption: MACE-Seq MLL-AF6

Genes (692): PHF21B, TBCK, RIPPLY2, TRIM43, HOXB9, ELF3, ATL3, DPYSL3, SYT14, HSPA1A, L1CAM, TGFBR3L, MAGEH1, ZNF85, SLC2A10, JDP2, SFXN5, CGREF1, SAMD5, H2BC12L, DUSP15, MAGEA2, MBD3L2B, WNT7B, HBD, RND1, HBA1, MLH1, PRPH, SLC2A14, MT1G, DHTKD1, CPXM1, SPANXN3, GALNT3, SARM1, BDH1, STAC, FGF11, PAK3, CRLF1, ZNF467, CCND1, ARNT2, SUMO4, PEG10, ODAD3, PLK2, GPC3, CCL20, CCR10, INA, SMPD2, SELENOP, ANXA2, LPAR6, KCNT2, SOX7, JAKMIP1, STAB1, PDZD4, EFCAB10, HOXB5, ZNF559-ZNF177, PTGR1, ASXL3, TENT5C, SMARCA1, FICD, AK7, RASSF2, NAP1L3, NME2, CYP26B1, CDYL2, KHDC1, ANK1, MYO15B, VCX2, HOXC11, PKP3, CXCL12, CSKMT, KLF8, LARGE2, FSCN1, TNFRSF10D, S100A11, MGAT3, GYPC, PGR, PLXNB3, GAA, LURAP1L, ZNF396, RFTN1, NMNAT2, FRG2B, CLIC3, ZNF35, HSPA1L, ABCA3, OPTN, KCNK6, ADCYAP1R1, CGA, CD40, ZNF681, SYT11, BCL6B, ESPN, NEFM, KAT6B, SLFN11, HBZ, TRIB2, FBXL16, DERL3, TMEM47, GARIN1A, ZSCAN30, IFI27, NEFL, SULT1A4, B3GALNT1, HSPE1-MOB4, ALPG, FLRT3, CLCN4, SEPTIN6, ARHGAP4, SH2D3C, RPRML, PLIN2, SLC38A3, FAM50B, RNF122, FOSL1, CRIP3, CFAP300, RBAK-RBAKDN, KRTAP19-5, CLU, MROH8, DNASE1L2, PPP6R1, RNF157, MYOM3, SIX3, G0S2, EDARADD, GFRA2, PRXL2A, DDR2, SIX2, SH3PXD2B, PLCD1, JAKMIP2, PAOX, TRIM58, PPP1R3G, NDUFC2-KCTD14, VCX3B, FLNA, KIF1A, GAST, HRC, HOOK1, ITGB4, CDRT4, ESRRB, TSHZ2, CSAG2, STEAP1B, BEX2, S100A4, HAS2, TMEM145, ZP3, GRIN1, ATOH8, SYT17, INPP4B, HIPK2, RARB, RIPPLY3, SPDYC, IL16, ZNF525, GSTM4, TNFSF9, PXDN, LRRC24, ZNF534, DUSP4, PLCB2, CD44, DLL4, BRSK2, ZNF600, PLK5, AHNAK, RASD1, PILRB, PRTFDC1, QTGAL, PPP1R14A, CFAP44, CDK2AP2, ZNF423, CYB561, NRN1, CDHR1, TUBA1A, ARHGEF9, HSPB8, TGFB2, ZNF433, HSD17B14, PRKCB, H2BC17, ONECUT3, TCEAL7, INSM1, SLC26A11, ARAP3, SLC16A3, EXO5, MYO18A, ZNF625, USP44, S100A2, LRRC73, EPCAM, SH2D2A, RAMP2, ZNF783, PCK2, CERS1, RPS6KA6, TRIB3, WIPF1, C8orf34, PLEKHA7, VASN, SPANXN5, GALNT16, MOCOS, ODAD4, EPPK1, MAFA, GNRH1, RNF207, XIRP1, FKBP10, SOX11, GNAO1, SACK1H, PKNOX2, CALCB, SYNGR4, RAB9B, SOCS1, ADAMTS13, SERPINF1, IKZF3, ZC3H6, KIAA0408, ZNF331, OSBPL7, FCGR2A, CXCL8, MARCHF9, CAV3, UNCX, HID1, ABRAXAS1, POMZP3, HLA-DPB1, SYP, MYC, LRRN2, IL32, ARHGEF25, KLK1, NPY1R, BASP1, DNAAF3, CSAG3, STX11, PPIAL4G, GSTO2, FERMT3, VWDE, PDIA4, MANF, ZNF304, FGF13, ACTL8, SNAP91, EGR1, PHLDA2, FNDC10, ENPP2, CCNA1, AMIGO1, ST3GAL1, DECR1, GSDME, HBM, KRTAP19-1, WSCD1, MID1, ST8SIA2, WIPI1, PRR16, ALPP, USP51, CRYBA2, NRXN3, KLF15, ZNF229, CCDC136, TNIK, MBD3L2, RORB, SLC22A17, SLC7A3, TP53I3, BIK, IKBKE, ADSS1, GPRASP2, PHYHD1, HMOX1, PLTP, IFIT1, ESPNL, SUSD2, ID1, APLP1, SP5, ZIC3, ACSBG1, NDRG4, GSPT2, GAMT, TMPRSS9, CASP8, POU6F2, FBXO6, IRF8, MAP7D2, ZNF280A, SLC6A9, RFPL4AL1, CADM2, FOSB, STUM, ZNF879, CXorf51A, MGAT5B, FRG2, KRT17, PBX2, PDIA2, H4C9, VANGL2, KLRG2, DISC1, SEPTIN3, PRM2, RFPL2, FBLL1, STS, C2CD2, ITGA8, S100A10, DSEL, ERVMER34-1, AMBN, SLPI, SIAE, NSMF, TMEM59L, PPFIA4, CPNE7, FOXL2, UBE2L5, TMEM163, FOXE1, LMTK1, DGKA, COL6A3, SPINT2, COXFA4L2, TGFB1I1, PAPLN, OLFM2, GDF7, HERPUD1, GPX3, TAP2, BEX5, CDK18, IFITM3, NMRAL1, PLAGL1, TDRP, HOXA5, LRAT, TPRX1, ZDHHC11, OXCT2, OGDHL, ENPEP, RPP25, NTS, RNF213, TWIST2, SNAI1, CTF1, ACCS, EFEMP2, ZNF813, DSG2, L3MBTL1, KLF4, KLHDC9, KLF6, PPIAL4C, LYRM9, KLF7, TMEM80, SLC13A3, PLEKHG4, MDGA2, ARF5, CCDC71, IDNK, TNF, ZNF883, RAB39B, KIRREL1, DUSP2, MAPT, GNE, LRRC75B, GABRB3, ZNF528, ICA1, SLC4A5, MPP2, SH2D3A, COLEC11, ARC, BRME1, RELL2, SLC34A2, CSRP1, COL9A3, CKLF, SMOC1, DMC1, ASGR1, MAP3K15, AMOT, CSPG5, EPHX2, H3C6, MYEF2, SLC16A2, CCDC15, GADD45G, GDF15, PNMA6A, SERPINB9, LY6G6F-LY6G6D, TOMM5, MGST1, LAMA3, HCN3, PCDH9, TMEM74B, MAOA, CDH12, SYT6, PPP1R1C, ZNF700, SAXO5, RND2, PRRX2, TMEM240, HBA2, SAMD13, RFPL1, CXorf51B, ZCCHC18, ZNF816, CLDN4, SOST, CRMP1, PYY, RFPL4B, TRIM43B, SEPTIN4, PTP4A3, TMEM100, FZD10, ZNF506, GPR37, PANX2, SLC35D2, HES2, ERAP2, CRISPLD2, TSPAN10, SLC6A3, FOXF1, SLC4A3, RNF223, HSPA6, B4GALT6, ARSJ, WDR72, DHRS2, SMIM24, BARX1, RELB, SSPN, MAGEB2, ADM2, NECTIN4, EPS8L2, VGF, CAMK2N1, NEFH, GDF1, ALDH1A2, PCED1A, ALDH6A1, NPB, IFI27L2, RIOX1, PAQR8, HES5, CELF3, TSC22D3, SDSL, LHX1, GREB1, PLXDC2, CREB3L2, VEGFB, CLEC3A, SCARA5, NGFR, COL5A2, SEPTIN5, RHPN1, SFRP1, DHRS3, KIF17, KLK8, HOXC10, SLC9A5, RFPL4A, FOXA3, TCF15, SDK2, FAM221A, LMNTD1, ECHDC2, ALDH1L2, P4HTM, MBD3L3, NHLH2, FOXB1, STING1, PRDM16, VCX3A, LAMP3, ANOS1, DDIT3, MST1, CYP1A1, FRRS1L, GYG2, ACSF2, OXCT1, GPHA2, H2AJ, PPL, SPATA20, SNX19, TXNRD3, TMEM255A, LGALS3, FRG2C, ARL17A, IER3, LRP2, FREM2, STMN2, CADM4, PARD6A, CTSO, CUL9, WWC3, VCX, C22orf23, ACBD4, IGF2, CDH15, BRCA2, LFNG, LZTS3, LLGL1, ZNF853, SLC22A31, RAB3C, ETV7, SHH, SOWAHC, EDA2R, HLA-DOA, FIBIN, ZNF544, NRARP, MIF, APOE, ERO1B, ARK2C, LRRK1, APLF, IER5L, RUBCNL, CYP26A1, RAMP1, KMT2A, TMEM116, BEX1, NR1H4, CKM, ZNF83, ZNF503, PSTPIP2, ALKAL1, HOXB8, FNDC4, CRACR2B, CELSR3, MBD3L5, ARPIN, ZNF682, SERPINE1, UBE2L6, TNFRSF9, RRAD, SFN, C3orf18, MBD3L4, ZNF595, ID3, PLP2, CHRM3, RBM43, C6orf141, PCSK4, SLC13A4, TTYH2, ZNF22, APC2, MYH14, NECAB2, DIO3, ZC3HAV1L, HSPA5, ZFHX2, CLSTN3, TNC, TMEM198, ZNF91, DNAH3, C10orf95, FLRT2, ENHO, SLC1A4, NID1, DNAJB5, ZNF888, CALY
Column: 41388_2021_1983_MOESM14_ESM.xlsx-Sheet1-gene_symbol
Caption: MACE Heatmap dataset 1

Genes (930): MARCHF11, HSPA6, EN1, ECT2L, RMC1, TMEM216, SGSM3, SRXN1, MAPK11, KIN, ANXA7, SLC16A8, GRAMD4, RNF122, CYP26A1, MLC1, ENPEP, LCE1E, KCNN2, GPR37, IL19, TMEM255B, CAMSAP3, SPATA31D1, SLC39A3, MYCN, RAET1L, SLC39A6, OR51D1, HRNR, P3H4, TFDP1, ROCK1, GLTPD2, LRTM3, RAB40B, CDC123, KIRREL2, POLR2F, CD247, QNG1, TES, FAM9C, RTL9, ZNF222, GSX2, ALDH3A1, RAB31, SMIM10, TOR4A, PNPLA7, TBXT, ANKRD54, EGR1, ELOA2, IFI27, EDA2R, SPTSSA, FAM186B, GPC5, ENO4, RUBCNL, SOHLH1, LPAR5, FOXN1, PCID2, OSBPL1A, HAND1, NPY1R, PCDHGB7, TNC, ASIC2, LRRC63, PNPLA4, SERTM1, SRSF1, RBBP8, VIPR2, ZNF816, ZFP90, DCDC2C, SCN1A, PHF10, RPRD1A, ARL5B, ADAM29, ANPEP, LOC122513141, PPP1R14A, NRIP2, LEKR1, LTB4R, CATSPERH, TLE4, BMP1, MAGEA3, DEPDC5, CAVIN4, AADACL4, USP17L12, GGTLC3, MRPL58, C8G, BTBD3, SUSD1, ZNF22, SULT1A2, EIF4G1, CELF4, QTGAL, PNMA3, KCNA3, TUNAR, CCDC40, TRIM60, MYLK2, CPAP, H2AC8, EPC1, UBB, ECHS1, ZNF442, OR7D4, GNGT1, MT1F, ANXA2R, SLITRK5, ZSCAN30, CD164, ARL2BP, DUSP18, HPDL, NMRAL1, ABHD3, PTGR1, ARPC1B, OR2L2, PRB2, ZBTB32, PAPPA, EIF4EBP3, LRFN5, ZDHHC11, TRAF3IP3, TCEAL4, TIFAB, GLI4, HS3ST1, MAFF, S100A14, TLR4, CIART, HSPA12B, LRAT, TRIM32, AGO4, CD44, LACC1, ALKAL1, FRYL, RASA3, PBOV1, ADM2, ZNF547, MOB3C, PRLR, HTRA1, NOL4, APBB1IP, DDX39B, SLITRK2, GMEB2, LMO3, TECTA, GLYATL1, KLHDC9, FOXRED2, SEC61A2, ZIC2, DHRS4L2, GAS2, NEUROD1, PVALEF, MAGEC3, TGM4, LRRC55, AS3MT, FYB1, TNFRSF10A, CRAMP1, HR, MTFP1, CBY3, KHDRBS2, ZNF700, ZNF197, TDO2, TICAM2, ST8SIA6, LCAT, ZNF70, AASDH, ARSJ, PLXDC2, GRK3, ZNF563, ZNF485, ZIC3, MMP2, AKAP1, C18orf21, STEAP1B, INPP5A, BIVM, EXOSC4, FRMD1, DES, CYBC1, C8orf74, ZC3H12D, ZNF595, HMGCLL1, NEFL, PSKH1, TUBB4B, FOXF1, PTPRQ, EDF1, IRX6, NR2E1, NEDD4, SLC71A2, NLRP11, ZNF136, ATL3, SNX9, ZNF251, PEG10, ZNF474, KLK3, GPSM1, METTL27, GAP43, ATP5F1C, NPIPA1, MUC15, GAREM1, CMTM4, CST3, ARL17B, DSC3, ACSS1, C20orf96, ACOT6, GRINA, SMOC2, EIF3L, MAGEA8, ZNF331, GBGT1, EFNA2, CPB2, B4GALT6, PLAU, C9orf152, HEATR3, KLHL10, IRGM, CACNA1F, CIMIP2A, PTPRR, CRIP3, CD93, ESR1, PENK, USP18, TNFRSF11B, LOC124900286, FAM50B, TRIO, PIM3, PIP4K2A, TMEM239, OR4D1, ZNF879, INO80C, PRF1, PROSER2, NOTUM, ARHGAP25, FEZF1, TNFSF15, TCERG1, NIPBL, FOXL2, RPL37, FLG2, GPA33, PFKFB3, KHDRBS3, BCOR, RPP38, ITGAD, EFCAB13, SMOX, RBM17, CYP4X1, S100A2, HSPA1L, CNGA3, NARF, UNC5C, DDIT3, MARCKS, PLXNA1, SIGLEC8, MAPRE2, CD180, WNT7A, ZNF83, DPYD, PPP4R3C, FEZF2, GNE, SYN3, TGM1, OR51E2, TEX28, CFAP97D2, MCRIP1, IFIT2, RPRML, SOX7, CHRNA1, KREMEN1, UNC45B, DNAJB8, CARD6, KIAA1217, GCAT, CACNA1B, HSBP1L1, PYCR1, AWAT2, SLFN11, DUSP19, MLH1, ACBD7, MNX1, HOOK1, ANKRD34C, BID, PRDM9, MAS1, WNT8A, STRA6, NANP, TRIM6-TRIM34, GABRA4, GBX1, TNFRSF10B, ADORA2B, TVP23C, ALOX5AP, CD37, ZNF20, AKR7A2, GRIA4, ASCL4, MYH7, NEURL2, RAB14, TGFBR3L, B3GALNT1, MLIP, NOX3, PROB1, TNNI3, NDUFAF8, CRYBG1, DUSP26, TAS2R30, OSMR, EFNA4, RHOU, ADORA3, NLRP3, GINS1, SLC22A3, CTAG1A, STK32A, DRC10, TMEM238, MC4R, CSMD1, YPEL1, CNTNAP3B, TLR6, SLC2A10, SMIM3, PCDHGA2, SMIM32, BTN1A1, IL3RA, DPPA2, TM4SF4, KCNK1, ADH5, USP17L2, SLFNL1, EBF2, HECA, COL4A2, UGT3A1, SHROOM4, KLHL14, SELENOO, CARS2, GREB1L, SMIM47, CLIC3, FBXL6, LOC124900467, TRAPPC8, TIMM13, ZNF521, SLC9D1, IL15RA, DCXR, CHPF2, ZAP70, SMAD9, SACK1E, UCHL3, ATP6V0E2, FGF14, CEBPZOS, GDF10, G0S2, CKLF, THBD, OGFRL1, BNIP1, XKR8, RNF208, BBOX1, SRRM2, LOC102724428, AKNA, TPPP, ENDOV, P2RX5, ALDH3A2, LPCAT1, DSG3, NPC1, PAK5, TMEM200C, SERP2, CUL4A, SCARF2, LRRC24, OXLD1, HELT, SLC16A7, KLHL5, CEACAM20, NME5, PADI6, TPRG1, CD1D, EPHA7, TMEM184B, SAMD8, CXCL14, H1-0, NHLH2, OXCT1, ZNF223, GALNT3, NPY2R, NALF1, NAXD, PKP3, PFN4, SLC35D4, SNAI2, RIOK3, ADARB2, PPL, DEF8, LMTK1, POU3F3, APOBEC3D, H1-3, FRK, DNASE1L2, TIMD4, NPR1, SF3B5, CBFA2T3, KHDC1, ERCC5, FGF18, A1CF, WNT3A, LAMP1, RTP2, PCDHA4, CEACAM8, NEK4, BTNL9, SH3TC2, ISLR, CDC16, CBR3, NALCN, NUTM2E, ZNF160, PTF1A, UVRAG, SNTG1, ZNF544, OPRM1, ZHX2, REM2, KRABD5, ASXL3, PTOV1, CCDC68, RSPH14, APOB, MGST1, CENPX, GSPT2, FZD2, FN3KRP, CSKMT, SNAI3, CLSPN, CDNF, SOX11, TRAPPC5, HOXA6, ADGRF4, GRAMD2B, USP17L13, ZBTB24, ZNF24, OR2B6, ADIRF, ANTXRL, GABRR1, ZNF696, F2RL3, ING1, SPA17, IFI35, CD207, USP17L8, MAFK, MPP7, PIP5K1B, FLRT3, RBCK1, RAG1, NOX4, SUV39H2, EPHX2, GPC3, CHRM5, HCN1, GJB6, SOAT2, PGRMC1, IFNL1, TAAR6, RAX, LRRC14B, POU4F3, CNTN5, SMPDL3B, DLGAP2, SELENOP, MYO16, DTNBP1, CBX4, FBH1, GCSH, DMRT2, CD163, PARP14, BPIFB6, HHIPL1, C1D, CCDC178, ZNF681, L1CAM, SLC30A8, PHYH, HSPB9, FNDC11, STING1, CCK, ZNF254, CREG2, NMT2, CALR3, ZNF506, EXOC1L, PSMA8, GPX3, TEX55, MOCOS, IL20RA, SNX21, GFY, PCDHGC3, BCL6B, EXO5, SULT1C4, GPBAR1, AKR1B1, RIPPLY2, UBTD2, MYC, CACNG7, HOXD9, MRPS26, DTD1, NICOL1, SCRG1, NT5M, HACD1, PAX4, SLC34A2, RNF185, TMEM74B, PNLDC1, MGAT4C, NKAIN2, AFDN, FAT4, STAC, ZNF491, LCMT2, KCND2, HEXD, C4orf54, DNAJC1, TUBGCP3, CDC50A, HSPA1A, CIB2, RAB4A, PNMA6F, AGBL4, RIOX1, CHKB, RNF138, GIPC2, LIPH, ARL17A, KMT2A, NUP155, PACC1, OR56A3, RAET1E, FUOM, CCDC137, DSG2, DSTN, TST, PIK3CA, PDE6G, IRS2, STX8, ATP11A, KCNH4, C19orf12, CPA2, HASPIN, BTBD19, PMP22, RPL9, MUC4, KCTD9, ITGBL1, TRABD2B, ZNF483, MIB1, RAB38, KLF18, USP17L20, SLC16A14, ANOS1, UBASH3A, UBTD1, LRRC75B, CHRNA2, DNAJC5B, VEPH1, C1RL, MRPL12, LST1, KIAA1328, ZNF883, HOXC11, MARCHF1, C6orf141, IL16, ZNF510, HSD17B13, A2M, DACT2, MRC1, SCN10A, PTH, STPG3, CTF1, PARP9, SLC6A3, NMNAT2, TRDMT1, ABO, SHOX2, IMPACT, ANAPC11, PLAAT3, TRIB3, PROC, GNRH1, MTHFS, LRRC61, TRPC6, UGT2B4, MPST, ZNF813, ACTR3C, PF4, TPGS2, DMRT1, ACER2, COL4A1, HTR1B, RFX7, RSPH9, TSKS, ZNF624, NRN1L, VMAC, FUT1, ADAMTS13, SS18, HSPA1B, PHYHIP, IL32, ZNF560, JAKMIP2, DSC2, DSG4, SERPINB8, THNSL1, TNNT3, ZNF233, GPR183, UMAD1, SKAP1, FANCF, MCTP2, SSX4B, TNFRSF10D, PRXL2A, ACOT2, KCNT2, MAGEH1, NEIL2, ELP2, CGA, GALNT1, NCBP2, IYD, RNF152, PHKG1, NKAIN3, MGME1, TLDC2, PCDHGA1, DCSTAMP, MACROD2, SMIM43, THEM6, ZNF488, IRF7, IL5RA, ALPP, GAS6, LRATD2, ARL16, DAW1, EPS8L3, CCR6, COX8A, ZNF32, GPR143, FGA, COMMD5, ITGA8, SMIM26, FAM186A, BIK, CCDC192, ZNF397, FA2H, GPT, OR2T2, DNALI1, FGL2, NLRP2B, TGFBI, FLRT2, AVPR1B, NECTIN4, HLA-DPB1, ERVFRD-1, VCAM1, ASZ1, SPATA46, SSUH2, F7, GABRR2, PIP4P2, GABRG3, PRNP, PDE10A, GAA, SLC51A, ZNF91, SHISAL2A, SMU1, HCRT, WWP1, ANKRD29, CCL4, CACNB2, HTR1E, ZNF682, KLF1, NUTM1, ATP13A4, CALB2, MTMR8, PBX3, HBZ, GRM5, MINDY3, NKD2, TACSTD2, TFB1M, SLC28A2, ZC3H12A, SGCE, TRAM2, RPP25, FAM76A, ATPSCKMT, C4orf17, RP1L1, PSKH2, OR2I1, TAF4B, SPMIP6, GPC6, RAD21L1, FZD3, HVCN1, SPDYC, XPO7, USP6NL, STS, KDM5C, FHOD3, DNAAF19, SH3GLB2, H2AJ, CABYR, LPA, TAC3, STOML3, WRN, FOXK2, GRK1, ZNF287, HLA-DRB1, SCML4, CIMIP6, TATDN3, TGM5, YWHAH, ZNF808, SLC26A11, C11orf97, HOXB5, ZMYND11, SLC35G2, EFNB2, TAS2R3, ZNF718, PCDHA8, SERPINB11, CCDC160, PCDH9, SLCO1A2, DPCD, C1orf216, C11orf21, ZC3H12B, CPLX4, C16orf86, PRAME, ULBP1, GPR55, ADAMTS16, SLC22A1, FAM170A, PPP1CA, PYGB, PHOX2B, MROH2B, OSM
Column: 41388_2021_1983_MOESM10_ESM.xlsx-Sheet1-ID
Caption: ATAC-Seq MLL-AF6/AF6-MLL

Genes (933): RNF185, ASIC2, NANP, OPRM1, SULT1C4, P2RX5, CBFA2T3, DMRT1, EXOSC4, NR2E1, PNMA3, GINS1, TDO2, GPA33, CIMIP6, TMEM74B, ALPP, RFX7, JAKMIP2, NOX4, ADORA2B, MT-CO1, ZNF883, USP6NL, CENPX, GPR37, RAB40B, CGA, HOXA6, CELF4, SRXN1, TMEM184B, AGO4, SLC71A2, CPLX4, TGM4, DEPDC5, ZNF331, ZNF718, FLRT2, KLHDC9, ANKRD34C, CD163, FOXF1, NMT2, ALDH3A2, ABHD3, GLYATL1, EPHA7, TIMM13, H1-3, HEXD, UNC45B, CUL4A, C20orf96, SUSD1, ELP2, DEF8, SERPINB8, ZNF397, EFCAB13, SMOC2, MUC4, CACNA1F, HLA-DRB1, PNLDC1, ATP13A4, CAVIN4, FGF14, ANXA2R, ZNF547, PF4, OR4D1, IL20RA, ZNF70, MAS1, CRIP3, KIRREL2, DCDC2C, SACK1E, MOCOS, DMRT2, PRAME, HASPIN, RP1L1, MRPS26, OR51D1, EFNB2, PDE10A, HCRT, SLC28A2, AGBL4, CCDC178, ZNF563, SLFNL1, KCNN2, ROCK1, ECHS1, METTL27, G0S2, CHRNA2, FUT1, ZNF136, CALB2, INPP5A, STEAP1B, OGFRL1, NUTM2E, TFDP1, SAMD8, TATDN3, LCMT2, BTN1A1, GMEB2, SIGLEC8, GRAMD4, SRRM2, VIPR2, C1orf216, XPO7, PNMA6F, H2AJ, SH3GLB2, GABRA4, ATP6V0E2, PTH, SNX21, SLC16A14, CCDC160, HSBP1L1, TNFRSF10B, TRIO, NRIP2, GAA, GPC3, SMAD9, ZNF682, DRC10, DSG2, KLHL5, ITGBL1, KHDC1, MT-ATP8, GSPT2, CACNA1B, MT-ND5, UMAD1, NKD2, GAREM1, ACOT6, IFNL1, HR, DSG4, PRNP, PYGB, USP17L13, WNT8A, TGM1, CPB2, LTB4R, KCNH4, STX8, ZNF696, TLR4, SMIM26, ZNF91, DDX39B, LRRC14B, PCDH9, ATP11A, ADAMTS16, MOB3C, ZNF251, PCDHGC3, CCDC68, NALF1, RTP2, PROSER2, ATPSCKMT, KCNK1, ACTL10, DPCD, SLC6A3, TIFAB, OR51E2, GPC5, GCSH, TRAF3IP3, RSPH14, PTF1A, CARD6, ZNF24, YWHAH, NOL4, CEBPZOS, ADARB2, LCAT, STPG3, SPDYC, TECTA, CST3, WWP1, CCDC192, PARP14, C19orf12, DNALI1, TRPC6, HAND1, NEFL, EFNA4, ZNF442, GDF10, TRDMT1, COL4A1, DSC2, NEK4, TMEM255B, TCERG1, TM4SF4, MAGEH1, MYCN, SOAT2, TMEM200C, HS3ST1, RPP38, PRDM9, AASDH, CBX4, GPBAR1, EIF3L, MTFP1, ACTR3C, ZNF491, KREMEN1, USP17L2, EFNA2, MNX1, USP17L20, TLDC2, SSX4B, GGTLC3, ZC3H12D, CYP4X1, TOR4A, LRRC61, FAM76A, LRRC55, TRAM2, KCND2, MAGEC3, ZNF474, SLC2A10, MGME1, GBX1, C4orf17, SPATA31D1, MAGEA8, KDM5C, PPP4R3C, NUTM1, CCK, SPTSSA, CDC50A, MT-ND6, ZFP90, MARCKS, ANKRD29, FYB1, CRYBG1, WNT7A, SNTG1, SOX11, FAT4, ZNF22, TGFBR3L, CCDC137, ZNF544, FRMD1, SF3B5, TNNI3, AVPR1B, DUSP19, TSKS, DNAJB8, ENPEP, TNNT3, ACOT2, SMIM32, STING1, DHRS4L2, FEZF2, THNSL1, NLRP11, TGFBI, ULBP1, TNFSF15, GNGT1, GRK3, ATP5F1C, ERVFRD-1, C4orf54, AS3MT, ADGRF4, HTRA1, HOXB5, MGST1, IL16, ZNF624, OXCT1, NEDD4, GALNT3, DCSTAMP, UBTD1, CHPF2, LRAT, CARS2, P3H4, OR2L2, SELENOP, PDE6G, KHDRBS3, PHOX2B, SLCO1A2, EPS8L3, CREG2, KIN, TEX28, TMEM216, S1PR3, RSPH9, KCNT2, BTBD19, USP17L8, TAS2R3, RUBCNL, IYD, KCNA3, GPX3, ALDH3A1, BMP1, TUBB4B, GRIA4, SNAI3, DCAF5, BNIP1, GPR183, BCOR, RIOK3, PTGR1, RAX, PNPLA4, LRRC75B, KMT2A, PAX4, ENDOV, IL32, MCTP2, TGM5, DTD1, MINDY3, PSKH2, RHOU, OR56A3, KLHL14, MRC1, GPT, NKAIN2, MT-ND3, PEG10, MARCHF11, ADAMTS13, PLAU, PRF1, SKAP1, NDUFAF8, SERP2, PNPLA7, EDA2R, TLE4, PCDHGA1, IMPACT, RAET1L, NPR1, PIP4P2, LRFN5, HSPA1B, ZC3H12B, ISLR, TRIB3, CD207, PADI6, MAPK11, ELOA2, HACD1, RAB38, CDNF, ESR1, ECT2L, STK32A, GPR55, PCDHA8, FHOD3, GPSM1, PHYHIP, SMIM43, CYP26A1, ZNF816, ANKRD54, SH3TC2, PACC1, SYN3, PLXNA1, SLC39A6, CDC16, FRYL, FLG2, CHKB, RNF122, OXLD1, ZBTB32, PAK5, PKP3, MICAL1, PRLR, TBXT, MT-ND2, PCID2, GREB1L, ACER2, AKR7A2, CEACAM8, DNAAF19, CCR6, ANAPC11, STS, CNTN5, CHRM5, UNC5C, ANXA7, HRNR, EN1, MCRIP1, NLRP2B, PCDHGA2, LAMP1, POLR2F, OR7D4, ARPC1B, LCE1E, LRATD2, MT-CO2, BTBD3, TPPP, UGT2B4, FBH1, CLSPN, NPY1R, APOBEC3D, RASA3, GABRG3, AWAT2, NMRAL1, TST, LACC1, RNF152, CFAP97D2, HPDL, ZNF808, ANOS1, MT-ND4, ZNF233, PIP5K1B, KLK3, ARSJ, OSMR, MT-ND1, B3GALNT1, ADAM29, NALCN, RAB31, C18orf21, ZNF488, IFI27, GRM5, DSG3, CPA2, CAMSAP3, FGA, AKNA, USP18, VEPH1, CTAG1A, OSM, ARL17A, ADIRF, APBB1IP, C11orf97, RIMBP3B, STOML3, HOXC11, CHRNA1, FRK, SPA17, DACT2, ARL17B, TUNAR, SERTM1, TNC, IRX6, F2RL3, CIART, SMOX, TRAPPC5, RAB14, ZNF32, KCTD9, MT-CYB, L1CAM, NECTIN4, SHROOM4, AKR1B1, FAM9C, RPRML, MAFK, SCARF2, NKAIN3, MPST, ZSCAN30, RBM17, NUP155, REM2, FEZF1, COMMD5, RPL9, B4GALT6, SMPDL3B, SLC16A8, HECA, HHIPL1, OSBPL1A, KIAA1217, IFIT2, RMC1, ZNF223, ERCC5, PARP9, ANTXRL, SULT1A2, ARL5B, NRN1L, HSD17B13, CXCL14, HEATR3, GAP43, H2AC8, LPCAT1, NPY2R, UBTD2, DSC3, TACSTD2, EXOC1L, IRS2, ASXL3, SMU1, MTHFS, ZAP70, FNDC11, HSPA1L, RBCK1, STAC, C8G, WRN, TFB1M, GFY, FANCF, PHKG1, HBZ, C1RL, CIMIP2A, EPHX2, PTPRQ, RAD21L1, CD1D, TPGS2, TAAR6, PFKFB3, CNTNAP3B, F7, NEUROD1, NEURL2, FAM186B, MC4R, HSPB9, GLI4, SNX9, SGCE, ITGA8, SMIM3, HSPA12B, C16orf86, NCBP2, CTF1, CBY3, C9orf152, SLC9D1, GPR143, ASZ1, TRABD2B, DLGAP2, FAM50B, CIB2, MYLK2, EDF1, CYBC1, GRINA, SEC61A2, THEM6, TRIM32, ZNF560, CD93, FA2H, KRABD5, CATSPERH, SHOX2, ZNF254, SLITRK5, ZNF287, SHISAL2A, UBASH3A, ZC3H12A, IL5RA, PENK, NPEPL1, C11orf21, ZNF879, NLRP3, IL19, CDC123, NME5, POU4F3, ATL3, PGRMC1, SLFN11, NT5M, A1CF, FZD3, PHYH, AKAP1, CRAMP1, DNASE1L2, COX8A, MYO16, ARL16, UCHL3, AFDN, LIPH, EGR1, DSTN, GRK1, GABRR2, MAPRE2, TCEAL4, PTOV1, ST8SIA6, NAXD, DUSP18, RPRD1A, XKR8, WNT3A, GLTPD2, MAFF, MUC15, HCN1, TRIM6-TRIM34, RIPPLY2, LMTK1, MPP7, IRGM, ADH5, OR2T2, IL15RA, VMAC, ASCL4, NIPBL, INO80C, SCN10A, HOXD9, MMP2, QTGAL, PBOV1, ENO4, ING1, HVCN1, FBXL6, SNAI2, CACNG7, CBR3, MYC, ZNF521, MLC1, USP17L12, TLR6, DAW1, MT-ATP6, ZIC2, EXO5, GNRH1, PRXL2A, SPMIP6, TUBGCP3, GAS6, FOXN1, CNGA3, GIPC2, UGT3A1, MRPL12, ABO, LEKR1, RNF138, SLC51A, ZNF222, VCAM1, TES, TVP23C-CDRT4, FZD2, IL3RA, ARL2BP, PCDHA4, CPAP, CD37, FLRT3, NHLH2, GNE, ZHX2, NMNAT2, PPL, PROC, GABRR1, GALNT1, FOXL2, HMGCLL1, PVALEF, MARCHF1, ZNF483, UVRAG, TNFRSF10D, ANPEP, ZNF197, AADACL4, DNAJC5B, FAM186A, HLA-DPB1, ZNF681, NOTUM, TAC3, MRPL58, C6orf141, CD164, IFI35, CALR3, GBGT1, ZNF813, TICAM2, PLXDC2, EIF4G1, CSMD1, ACSS1, KHDRBS2, TNFRSF10A, OR2I1, SPATA46, DNAJC1, TNFRSF11B, S100A14, SOX7, FGL2, RAB4A, SELENOO, RAET1E, CACNB2, CD247, TAS2R30, OR2B6, TPRG1, C1D, THBD, TRIM60, SLC34A2, TRAPPC8, POU3F3, CKLF-CMTM1, CSKMT, PAPPA, PSKH1, BTNL9, KLHL10, MTMR8, S100A2, SLC22A1, SLC16A7, LPAR5, NICOL1, PFN4, EBF2, C8orf74, LMO3, MIB1, NOX3, IRF7, CABYR, SLC35G2, SLITRK2, KLF1, COL4A2, PMP22, LRTM3, BBOX1, PPP1R14A, MT-CO3, ARHGAP25, MACROD2, CCL4, NARF, ZMYND11, HTR1E, CEACAM20, HELT, GPC6, CCDC40, HOOK1, PHF10, FN3KRP, DCXR, EPC1, ZNF485, DPPA2, SOHLH1, SCRG1, ADM2, LRRC24, PIK3CA, GSX2, LRRC63, RNF208, RTL9, GJB6, RIOX1, ZNF595, FGF18, FAM170A, YPEL1, BPIFB6, MT-ND4L, SCN1A, TAF4B, MROH2B, SCML4, ZDHHC11, MLH1, ACBD7, BIVM, SMIM10, HSPA1A, DTNBP1, PLAAT3, TEX55, SGSM3, FOXRED2, ZNF83, EIF4EBP3, RPL37, SLC35D4, NPC1, RAG1, GCAT, SLC22A3, ZNF510, PYCR1, ADORA3, TIMD4, PRB2, RPP25, SLC30A8, CLIC3, GRAMD2B, PTPRR, BID, MT1F, FOXK2, QNG1, PPP1CA, NEIL2, ALKAL1, TMEM238, MYO18A, BIK, PSMA8, DUSP26, ZIC3, MAGEA3, CD44, BORCS8-MEF2B, BCL6B, PIP4K2A, A2M, MLIP, UBB, LST1, H1-0, KLF18, SUV39H2, ALOX5AP, STRA6, SS18, SERPINB11, HTR1B, GAS2, FUOM, KIAA1328, MYH7, PBX3, CMTM4, SSUH2, SLC26A11, PROB1, ZNF160, ZNF700, HSPA6, APOB, CD180, LPA, PCDHGB7, DES
Column: 41388_2021_1983_MOESM10_ESM.xlsx-Sheet1-gene_symbol
Caption: ATAC-Seq MLL-AF6/AF6-MLL

Genes (261): SGPP2, SPP1, NRROS, ALPG, H2BC12L, GBP2, RAC2, ARHGEF25, TPRX1, CCNA1, DYSF, NXF3, LAPTM5, EIF4A1, MIF, LAT2, H4C3, AFDN, BST2, CCL5, HSPA6, ARHGAP30, TOMM5, CD52, DIO3, FUT1, HSPA1A, PLD4, SLC43A3, PLEK, BPI, HCLS1, F13A1, LY86, ARMH1, CD37, ANPEP, ALOX5AP, CD4, RPS29, CCDC71, FOSB, INPP5D, CORO7-PAM16, DEFB1, SLC16A3, ARF5, PBX2, CSRP1, GTSF1, PPP1R2B, HAL, CLEC2B, RAVER1, POTEE, CRYBG1, TUBA4A, CPM, FRG2B, PLPPR3, TRPM2, TMEM217, PECAM1, FKBP10, PCDH19, ARHGDIB, CTSG, ITGB2, RAPGEF3, ETV5, ARHGAP4, SH2D3C, CHST13, APOBR, MLH1, SLCO3A1, PRSS35, PPP6R1, EGR1, MYB, RNASE2, NOP2, RRAD, ZNF90, PLAC8, MPO, PTPRE, POTEI, TLR2, PPP1R42, HLA-DRA, PPIAL4C, HOXB9, HCST, HSPE1-MOB4, LYZ, ITGAL, CSTA, SLC22A31, RBAK-RBAKDN, UBE2L5, BIN2, UBA7, RCSD1, DHRS2, LMO2, DDIT3, PRTN3, GMFG, HSD17B8, B3GNT7, PDIA4, MTFP1, NEURL1B, S100A6, IKZF1, KCNE2, NCF4, SLFN11, RFPL2, PTPRC, TNFRSF1B, NUPR1, BUB1B-PAK6, ATP6V1G2, PPIAL4G, IGFBP7, ATP8B4, SNX32, LRP5, NEDD9, APBB1IP, LAIR1, SPDYA, CD33, REL, FGD3, FAM111A, ICAM3, PTPN6, DDX60L, SDF2L1, PTPN7, CFHR1, ATP2A3, ARHGAP9, CD74, H1-4, TCEAL7, ISOC2, ADA2, TYROBP, TMC8, NCKAP1L, MBD3L2B, PARP10, ITGAM, PSMB8, MYO1G, H4C9, CDH15, PYCARD, NGFR, FCER2, COL23A1, EDC4, FERMT3, SPI1, LCP1, HOXA6, CHI3L1, GJB2, SPN, ARHGAP45, DERL3, CSF3R, TPSAB1, DNAI3, TGM5, PNPLA3, CD177, HERPUD1, LTBR, INO80B, PILRB, MS4A7, XAGE1B, ITGA4, ZNF506, SRGN, COMMD3-BMI1, SAMD9, RIPOR2, HK3, BEX1, PPP1R27, LCP2, EVI2A, CACNA2D4, CRISPLD2, EVI2B, AIF1, PIK3AP1, EIF2S3B, IRAK3, S100A9, SLC16A4, PTPRN2, FCGR2A, FRG2C, SELPLG, AZU1, S100A8, RFPL4A, PTAFR, PABPC3, KMT2A, DEFA4, PARVG, CES1, ZC3H11B, ENG, THBS4, FRG2, SNAI1, ELANE, AKNA, WAS, NCF1, HAUS7, IL16, UNC13D, HHLA2, LLGL1, CLSPN, LGALS9, LYL1, DOCK2, XAGE1A, ITGAX, CD300A, MYO18A, MAN2B1, EDARADD, CORO1A, IRS4, SERPINE1, GSDMD, MFNG, CD44, HOXB8, P2RY8, LSP1, FBP1, MLC1, SPNS3, DHRS9, DUSP8, NME2, S100A4, MYO1F
Column: 41388_2021_1983_MOESM15_ESM.xlsx-Sheet1-gene_symbol
Caption: MACE Heatmap dataset 2

Paper: PMC8497272
